Source: Rummagene, which extracts columns of genes from supplementary tables. Genes are given as human symbols even where the study used another organism, and not in the table's order.

Genes (330): GALC, TMEM74, CHUK, CDK8, PCBP3, TMEM179, ARVCF, CNTNAP1, NPTN, PHLDA2, CTSA, HLCS, ZFY, HSPA8, KCNB1, ZNF559-ZNF177, DYRK1B, GARIN5A, TOX2, ITFG1, CDH22, SPTLC1, SPOP, COG1, KCNH3, AS3MT, ACLY, TMEM132B, CALML3, GALR1, ZNF219, LRRC37B, GALR2, CHRNA5, MEIS3, USP35, SLX9, TANGO6, HRK, KCNK4, ZNF628, RNF208, STRN3, ZNF385C, AFG3L2, BAIAP2L2, TBC1D10C, SUSD1, FAM174B, MCF2, MGAT5B, STK35, MINAR1, GLT8D2, U2AF1, ZNF69, ARIH1, GNAL, NALCN, AREL1, ALKBH6, CIPC, C17orf100, TENM4, NCAN, SYT1, BFSP1, AJM1, NALF2, PSMD13, MTUS2, PIP4P1, SLC7A4, PTF1A, MEIOB, INSM2, BRINP1, GPR162, TOP1, ZSCAN29, MTHFD1, LMAN1L, AKAP1, UPF3B, CD99L2, NXPH4, SLC37A1, NUP50, ZNF28, NSDHL, CHRNA4, TIPE1, YWHAH, HCN4, CACNA1C, BRCC3, STX1B, SCAMP5, TM7SF3, HAUS2, RNF24, PBX4, FAM156A, PROSER3, CKMT1A, USB1, MAPK8, NBEA, SLC2A13, CYP1A1, CCDC86, XIAP, KCNIP2, CCNA1, NOPCHAP1, CACNG4, LYSMD2, PDZD7, NARS2, WNT11, GALR3, IL17RA, PSD, CDH3, TMEM185A, PTGIS, CYP26A1, MAP1S, TLE5, GABARAPL1, RTN4RL2, PI4KA, RASL11A, ZKSCAN2, C2CD4C, POLR2A, ALOXE3, CBX5, WSB2, LIN52, SKIDA1, NUAK1, CYB561, ZSWIM3, ATG13, SLC9A6, TMEM121B, TM6SF2, PRPSAP1, NTRK3, PANX2, OCRL, ST8SIA5, DIAPH2, C2CD5, ZSCAN1, RIC3, KLHL26, STAC2, MRPL10, SRP54, UPK2, NALF1, MDGA2, GCAT, BRSK1, HSPA14, RLIM, IDS, SCRT1, HDAC5, CPEB1, PIP4K2B, DLK1, RAB14, SMC2, PRC1, KCTD14, GUCY1A2, ADNP, PDPK1, MINK1, NLGN2, TOM1L2, GSE1, SERINC3, RASL10A, MYO5B, BRSK2, DHPS, TGFBR3L, CCDC92, ZNF134, KRT18, KCNG2, NDUFA9, RHEBL1, NIPSNAP1, PTPRT, FASN, MMP15, SERPIND1, RFK, LTK, CACNA1G, PIP5K1C, ARHGEF17, CDR2, CHD3, PAFAH1B3, SC5D, FAIM2, SLC30A4, CCR10, GNG3, STK24, SLC25A25, CENPV, RNF215, STRN4, ZDHHC13, NOG, TMEM255A, SLC43A2, FGD1, FJX1, KLF9, ZNF287, MYPOP, PGM2L1, TUB, SEC16A, NOS2, MOAP1, TIRAP, LBHD2, RANGAP1, ANGPTL6, JMJD6, KNSTRN, SYNJ1, GPR83, SRPRA, PRPS2, UBFD1, ZNF653, NUP88, DCX, TSPOAP1, ZDHHC5, USP47, SFRP5, SEC61A2, TRAPPC2, BICDL2, DMXL2, CRIP2, SIN3B, IRS2, COL13A1, RAP1GAP2, TVP23A, DNAJA3, LSM14B, CAMK1D, HAP1, CST6, ADGRL1, DNASE1L1, SLC39A9, WDR76, LIAT1, RBFA, CSRNP2, DDX24, MESP2, TRAP1, CORO1C, SBF1, NDEL1, KLHL35, CTCF, SNURF, SMIM45, PTMS, ATXN7L3, NOS1, HK1, GSG1L, NUDT14, FDXACB1, THUMPD1, OTUB1, ZFP92, CCNF, HRH3, SH3KBP1, ABRAXAS2, SLC7A6, DRG1, CWF19L1, UBASH3B, GDAP1L1, TNPO2, KAT7, ADAT1, NLRP2, NR2E3, GNAS, VSTM2B, ZBTB25, PLPPR2, LRFN5, DTWD1, CDK5R1, TIMP2, DLGAP4, ZCCHC12, SPTB, CCKBR, HAS3, PCDH20, HERC1, CCDC184, CRY2, SPINT2, ABCC8, GNPNAT1, ZNF181, PIGS
Column: elife-70779-fig8-data2.xlsx-Raw_enrichment_results-Unnamed_408
Caption: of the adjusted p-value of each term. See also Figure 8—source data 1 and **Figure 8—source data 2**  Enrichment results of the genes in the consensus module (colored ‘turquoise’)

Genes (321): TMEM191C, CSNK1G1, ZNF329, MED21, NONO, HS3ST2, RBFOX3, GCNT1, ZNF213, SPATC1L, SYNDIG1L, SUPT16H, FBXL15, PRNP, FBXW8, HAPLN4, PDXK, TINCR, TTC9C, NMT2, BAG5, MATK, PNCK, TANGO2, RUNDC3A, GDPGP1, NARS2, ZNF385C, MDGA2, HROB, RBP4, CTIF, C19orf12, TEDC2, LRRC20, UROS, TTPAL, FDX2, RFPL2, SLC8A2, PTGES2, SLC66A2, AP3B2, THRSP, CD99L2, KCNAB3, CDC123, PPP4R4, FGF14, PLEKHD1, GOLGA7B, KLHL13, MAST1, SLC39A4, JHY, CHRNA4, CEP170B, ASB2, KCNH6, SNAP29, MAB21L1, PRPF40B, WASF3, SS18L1, PKIG, THNSL1, NEFH, POLR3B, B4GALT5, ARNT2, ESRRA, PDE1B, FBXL20, KDM8, PDZD7, SYNGR3, CKAP5, RAB15, CDYL2, RILP, TAOK3, TUBGCP4, KCNQ2, CHRNA3, CSDC2, TMOD2, FAM168A, SESN3, TSPOAP1, HSFX1, CLMP, ACYP1, TNPO2, CRIP2, SLC37A4, TRAPPC2, CLEC16A, NOVA2, TEDC1, SP6, SLC16A8, ARHGEF7, KSR2, LMO1, CD276, EIF3C, CARMIL2, DNAJC28, KLHL1, ATRX, AP1S2, FKBP4, LMAN1L, C17orf107, ST8SIA2, USP5, GAL3ST3, SLC25A15, VPS53, SVOP, ZNF668, VSTM2L, P3H3, MAP6, ALKBH8, MMP15, DIPK1B, ADARB1, KATNAL1, GVQW3, VAT1L, STIP1, ELAVL3, GPR173, PCDH19, TXNRD1, SLC1A6, TMEM62, TMEM132E, PITPNM1, SNAPC2, C12orf75, FLT3, UBL4A, FGF13, TMEM132C, CNNM2, LASP1, ANKRD16, ZNF671, APBB1, RNF157, GABRB3, MANSC1, XPNPEP2, CRTAM, CHTF8, DUT, KCNH4, TOM1L1, TMEM184B, UBE2O, FBXO22, AFF2, R3HDM2, MTMR4, ZNF382, LRRK2, BAHD1, KPNA2, DKK3, SLC12A5, FOXRED1, NIPSNAP3B, MAGED2, CDIP1, DCAF12L2, LYSMD2, MBD1, AKAP5, SIRAL2, KCNG2, OPTN, DENND6B, KCNG1, SLC27A2, RAB39B, CLP1, NPTN, LRRC28, CYSRT1, SEH1L, SLC24A3, FAM222B, MAPK8IP1, ARMH3, SUGP2, CFAP20, RTL1, ADNP2, CCDC106, ASPDH, SLC7A4, MAST3, EIF4ENIF1, TMEM121B, MPPE1, EIF3L, BCO2, SHC2, NPHS1, DGKE, POLD3, NGB, PIN1, HES7, TUNAR, FXYD7, GALNT8, MBTPS2, HNRNPL, ITGA3, TM9SF2, KRAS, RAB37, ZNF468, RHOT1, SEPTIN3, GNA11, DET1, DLG4, TENM4, NUDCD1, PRR19, KIRREL3, RDH13, ACLY, PKP3, ZNF287, SFXN3, VCPKMT, SEPTIN6, ANKRD42, RPAIN, DYRK1A, POU6F1, LIN7A, SULF2, BBS4, DUSP8, ZFAND5, IARS1, ZFP91, SEC14L4, GID4, KCNC1, OCEL1, CBX8, PTPRT, ZNF93, NOP56, FKRP, PHKB, SRSF6, PEX26, SPRYD3, LDAF1, SORD, PTGES3L, DAB2IP, DUOX2, PLD6, BCAS4, BRMS1L, ZFP90, PNMA3, GCH1, NELL1, KANSL2, INIP, NLK, CPLX3, SERINC3, ZG16B, RCVRN, PRPF19, CSRNP2, SENP8, SENP3, LSM14B, ZNF628, RNF113A, INSM2, CARS1, ASMTL, FOXK2, CWF19L1, MAP3K10, SPATA7, C1GALT1C1, NIN, LRRC4C, ADCY9, PKNOX1, COMMD3, HAS3, AP4S1, POLR3F, TACR2, NF2, TUBA1B, MFSD11, OGDHL, P2RX5, CHMP1B, FBXW2, SORL1, FBXW5, DCTN5, FBXO31, LIG4
Column: elife-70779-fig8-data2.xlsx-Raw_enrichment_results-Unnamed_409
Caption: of the adjusted p-value of each term. See also Figure 8—source data 1 and **Figure 8—source data 2**  Enrichment results of the genes in the consensus module (colored ‘turquoise’)

Genes (324): NUAK1, LHX6, AHNAK2, FBXO27, LASP1NB, KCNA1, ATP9A, L3MBTL1, TAL2, ALG8, CHRDL2, BOLA2, MYO5B, ANO5, ABHD12B, JHY, MAGEH1, TIRAP, TM7SF3, NALCN, NAA20, FADS6, DGKZ, CCDC106, DCLK1, RUNDC1, DYM, DLG2, LONP2, CDH3, ALOXE3, TUBB4B, ESRRB, UBE2L3, SOX1, STIM1, CPLX3, SLC23A2, CLMP, RAD51, HSD11B1L, RTN4RL1, AIRE, ISLR2, GEMIN4, KIFC2, CCDC47, KCNQ2, SLC66A2, NRXN2, ITFG2, CDKN2D, SYTL2, PPFIA2, CCNP, INHBC, TMEM145, HOMER2, ADAM12, KLK7, RHBDL3, CDC25B, CFAP61, RAB2B, PRPSAP1, PPP6R2, ZDHHC5, P2RX6, PIF1, HCN2, LEO1, TBC1D24, ZSCAN1, MPPE1, PEX26, SGSH, ALOX12B, PRDM4, HPS6, ZNF653, KCNK15, TMEM223, ZNF845, NF2, CCDC144A, PDK2, CFAP20, KCNB1, GRAMD1B, ABHD8, TUBA8, SERGEF, HSPA14, FAM219B, ZNF682, PTF1A, GAS7, COPS2, PDXK, GTSE1, TM6SF2, SLC30A4, SYBU, UBE3B, RAB6A, CAPN5, RMI2, INA, CACNB3, TUNAR, FAIM2, ADAM11, EEF1A2, CKMT1B, CDH22, ZNF544, CNTN1, LIG3, TTI1, HSP90AA1, PCBP3, RNF41, BORCS5, KCNK4, HIF1AN, GART, CSTF2, MAN1B1, RAD23A, SLC35E4, DNAAF2, DGAT2, PPP1R13B, TMOD2, CAMK1D, TEX30, CTXN1, CELF5, VMA12, YBX2, DRG2, KREMEN2, FAM171A1, GSG1L, KAZALD1, TBCD, MGRN1, ARSL, RABL6, PIK3R2, ZNF875, SERINC3, NUP88, PARP6, TSHZ3, USP12, AFG3L2, GABRA5, GPR158, TRIM66, NEUROD2, JPH3, RTBDN, AHSA1, SCARB1, POU6F1, KIRREL2, COX11, FAM174B, PARD6A, C10orf95, PCNT, CBX8, FAM241B, TAOK3, ADNP, SSTR1, CD276, TEDC1, PISD, PGK1, API5, ZW10, BSPRY, CNNM1, STARD5, PITPNM3, RCCD1, MAST1, SLC35G1, CORO7, NIP7, C1GALT1C1, ARSG, UTP14A, INSM2, GID8, CD99L2, COL13A1, NHSL2, SYAP1, G6PD, RASGRF1, NSDHL, MYG1, RIMS4, ACY3, PNPO, TP53BP1, TMUB2, KPTN, IRS2, CDKL1, CTSD, FLCN, DACH1, USP31, CENPP, CCDC177, UTP4, GNB3, MADCAM1, MLX, DNAL4, TSPYL2, GLT1D1, ARMC6, SKA1, CMIP, EPN1, FBXO34, PRUNE2, RBFA, CALM3, CSTPP1, SPOCK2, WDR44, NPAS1, MESP1, TESC, PACSIN2, MTUS2, NIPA2, PNMA6A, PSMC1, SPTB, AP1S2, ACVR1B, CERS3, HYOU1, DNM1, TMEM132A, ATP6AP1, TENM4, LDOC1, ZNF174, RNF43, PPM1E, BCAS4, OSBP2, CCDC188, GABPB1, AKAP8, ATP2A3, PRPH, GNB5, ZFR2, TMEM255A, TRIM72, CSNK2A2, BMAL2, SLC16A8, SF3B2, CHP2, GPHN, PPP1R12C, FLOT2, TFF3, ELMOD1, AKAP1, NOPCHAP1, VAMP2, ENO2, CCNDBP1, CRYM, ZNF385C, NTHL1, SUDS3, TRIM3, LTBP2, RALGAPA1, LRRC56, HRH3, DUOX2, MICAL2, ASAH2B, PDZD4, FXR2, TMEM266, HCN4, ZP1, ZNF519, UBE2L5, SHFL, DDX3Y, CEMIP, UBASH3B, MGAT5B, OTUB2, GRIA3, GABRQ, SRSF6, VRK1, SFXN3, TRPC6, CYGB, RASD2, C9orf40, DESI1, RAB14, FBH1, EIF2S3, KBTBD7, ATP6V0A1
Column: elife-70779-fig8-data2.xlsx-Raw_enrichment_results-Unnamed_410
Caption: of the adjusted p-value of each term. See also Figure 8—source data 1 and **Figure 8—source data 2**  Enrichment results of the genes in the consensus module (colored ‘turquoise’)

Genes (328): CBX7, RETREG3, UBL3, CCNA1, GAD2, RNF43, CELF2, SCO1, IKBKG, SYTL2, KIRREL3, ZNF626, TTC39C, EIF2S1, CHRNA4, KLHL42, ZNF618, RASL11A, SSTR2, SCN8A, SSTR1, HES7, POLRMT, ZNF540, ATP6V0C, INSYN1, YPEL2, ZNF839, ACTR5, SARM1, ARMC7, C12orf75, ANKRD52, LMNTD2, ARHGEF9, ZNF441, NMT2, SBK1, YWHAB, NSMF, TRIM9, MBD1, COL13A1, GID8, PPME1, WNT11, MAGEL2, INSYN2A, CACNG3, USP35, NACC1, PRC1, MLLT1, CADM1, MZT1, GLYR1, UBE2G1, CRK, MESP2, SRRM4, C17orf75, EEF2K, GABRG3, CARNMT1, EEF1A2, TIMM8A, TIMM50, SLC6A15, GNB1L, ZFP28, SYT5, RBM18, BMAL1, GRIA3, DPH1, MED21, PACS1, MED9, BRI3BP, SBF1, SLITRK4, ADPRHL1, BCL11B, RBBP7, PEAK1, VWCE, HS6ST2, KLHDC4, ARSF, BTBD18, PYDC1, SYAP1, PGRMC1, TMED3, RND1, PSMD3, PDE4C, ICAM5, LRRC28, WSCD2, PTGIS, PNMA3, BTBD1, ADNP2, SLC35F4, FZR1, FOXH1, PPRC1, ACP2, FGF22, NLE1, OSBP2, DDX24, KAZALD1, EARS2, PKIG, GOT1, RASGRP2, MAST1, CSNK2A2, RHNO1, CD276, PPM1F, TP53AIP1, TAMALIN, MYADM, TLL2, GOLGA2, MTFMT, IGLON5, SLC2A14, CITED1, ALKBH5, NRIP3, HSPH1, EPS15L1, NEURL4, SLC37A1, CARM1, RIC8B, WDR88, PHLDA2, INHBE, RTN4R, YPEL1, LIPG, SULF2, CCDC157, CELF6, ZNF66, GIT2, CHRM4, ZNF484, GFOD2, SPATS2, CBX5, DHRS13, AIFM2, ZFP64, CDKL1, PLXDC1, CEP126, TERF2, LDHC, GAL, TOX4, DPCD, LRRC37A3, USP5, ASB7, CYP1A1, PNCK, RPAIN, ARHGEF7, ZSCAN29, DAB2IP, C14orf132, CFAP410, NPIPB12, PKMYT1, CDH13, SUDS3, EEF2, SCN3B, TOM1, WDR74, CKMT1B, LRFN3, BBC3, CEP76, TOX2, TP53RK, C11orf87, ULK3, TUBGCP5, GCHFR, MCU, TTLL1, TK1, TMEM132A, COASY, SLC8A3, GATD3, JAG2, AFG3L2, SLC25A42, PLD6, SPTBN4, INSM1, AFG2B, CALM1, ZSCAN5B, GPX2, CNFN, NAPA, FANCF, ANKRD42, ADNP, VPS13A, CSMD3, AREL1, PRR15L, CTXN2, RAB15, CLUL1, MAPK6, DACT3, RPP25, KCNA5, CLIP3, NIP7, EFTUD2, EFNB3, NSDHL, MYO5A, NLRC3, TIMP2, TMEM132D, HLF, DCC, SLC7A4, STK26, L1CAM, TPBGL, XIAP, GALK2, SNN, THNSL1, FGF14, C2CD2L, AP5S1, ATP9A, INPP5J, RAD23A, HSD17B12, ME3, RACGAP1, DMXL2, NDRG4, PKD1, SAMD14, AJM1, ELAVL1, ATP6V0A1, SLC68A1, FAM171A2, KIAA0753, NBR1, GDI1, HCN2, CBX4, JHY, TLNRD1, CDS2, IL17RA, CATSPERZ, BRMS1L, COL6A1, EFNB2, ERVK3-1, STRC, ALOXE3, ARFIP2, CIPC, GRIN1, SLC5A3, CALR, HSPA8, TBC1D22A, PDZD7, HAS3, PAK1, IQSEC2, MINDY3, MTRF1, APOOL, RAD23B, DDA1, SLC26A11, TAB3, SREBF2, CDKN1B, DKK1, ARL4D, FBXO21, RBFA, RRM1, RBFOX2, PPHLN1, CCDC3, ATL1, CYGB, PFAS, TDRD9, TMEM184B, TMSB4Y, SEC23A, CBLN1, NPTXR, L3MBTL1, MTMR4, ALKBH1, ZNF132, MEX3B, TUBA8, DNAJC5, DNAJA3, PDCD11
Column: elife-70779-fig8-data2.xlsx-Raw_enrichment_results-Unnamed_411
Caption: of the adjusted p-value of each term. See also Figure 8—source data 1 and **Figure 8—source data 2**  Enrichment results of the genes in the consensus module (colored ‘turquoise’)

Genes (328): TM2D3, MISP, CHORDC1, RBFOX3, ABITRAM, DNASE1L1, GDAP1L1, CD6, ABTB3, ZNF74, GPR158, SPOCK2, RAB15, ANKRD26, PRDM10, TUBGCP4, STOML1, DCUN1D2, CS, SMIM17, HAS1, BRCC3, TIMP2, OCRL, HES7, ZNF521, TERF2, MADCAM1, SPTY2D1, SV2B, ENDOV, FGF8, TMEM191C, ACTR1A, ZPR1, RASD2, SLC8A2, AIRE, MAP4K2, B4GALT5, ATG13, FIGNL2, KLC2, GVQW3, CDT1, IPO7, TRUB2, ESRRA, ARL4D, GNAZ, PPP1R16B, CACNG7, NALF1, SART3, AP2B1, NFE2L1, ALOX15, CDIP1, AACS, TAFA5, ASIC1, MAMLD1, BMAL2, CHAF1B, KIF12, CHD3, PGM2L1, CHUK, RNMT, CHTF8, NARS2, PANK2, MEX3B, SFXN3, HINFP, EFL1, TSPAN9, CANT1, GDPD5, VAMP2, THAP11, NRGN, SYNE4, ZDHHC22, ZNF529, ZNF430, DUSP3, CCDC34, EXOSC6, RNF215, ZSWIM9, PPP1R16A, ARIH1, MFSD12, HS6ST2, KCNK15, NAPB, FAM234B, UBL4A, REPS2, BORCS8, DUT, EFNB2, FOXRED2, DPF1, ZFP64, REM2, FHIP1B, GGA3, FGF22, SYNDIG1, NDN, LINGO1, GPC3, UNC119, SEH1L, ADPRM, YIPF2, NLGN4Y, TM9SF3, PSMD11, MAZ, SYNGR1, PTER, GOT2, KCNQ2, PNMA6A, KLF5, ZBTB7A, MIEF2, CCDC86, NECAB2, ZSCAN22, AMER1, MEIOC, ADAMTS10, SULF2, TBC1D16, AQP11, POLR3E, IRF2BPL, SLX4, LHX6, RBBP7, SRRM4, FLCN, GINS3, MAGEH1, MYH10, AIFM2, MSL1, ASPG, DRG1, SLC16A2, NUDT14, RBM23, WNK2, UBE2D1, TMEM121B, RAB26, TOM1L2, DCAF12L2, ZSCAN5A, CLDN6, LOC122526780, CACNB1, TESMIN, KITLG, UBFD1, SGSM2, BTBD10, EBF3, TM6SF1, CLMP, ATL1, NR4A1, ENTREP2, ADNP2, WDR7, TOX2, SLC35E1, EIF2S1, B3GLCT, NOLC1, FBXW5, TUBG1, ZNF575, VSTM2B, STS, SLC43A2, TMEM191B, PKNOX1, TMEM229B, L1CAM, RIMBP2, MMD, SULT1A2, EID2B, PRICKLE1, GPR162, FAM171A1, ZGLP1, RNF208, PTHLH, ARVCF, FLRT2, MINAR1, MCAT, SLC25A15, CD82, TOMM34, RABGAP1, AARS1, NIN, PDCD7, ZNF774, GLA, TIMM10B, SEC23A, PPP1R9B, NUAK1, PPP1R1A, COASY, ARHGAP20, SLC27A2, TLE4, GSKIP, FOXJ2, KCNB1, RPP25, OPTN, PNMA3, DHPS, SMIM45, GDI1, DGKH, STMN3, KCNJ4, SLC25A23, TXNDC11, PRR14L, TRAPPC6B, SEC61A2, COG1, SNRPN, TRIM37, PDPK1, ARF3, TTC7B, ZNF711, PNPLA7, ZNF324B, ECD, LRP3, BTRC, RPGRIP1L, RAD23A, KATNAL1, GRM5, SSTR1, BICDL1, NMRK1, CALHM1, HEXIM1, SEZ6, DLG2, SUMO3, CACNG5, RAB27B, CHGB, DYNLT3, MED6, ZNF512B, LRRC10B, SCAMP5, PPP4R4, SEPTIN6, CPLX3, SKA1, FLT3, LYSMD4, CKMT1A, NAGPA, TNK1, MADD, ATP9A, ATP2A2, LYSMD2, RASSF7, UTP23, RHOV, ELL, CARS1, ARMH4, KRABD5, FTCD, BIRC2, FARSA, MXRA7, PITPNM3, GNPNAT1, UBE2S, NACC1, CHRM1, LPIN2, PIP4K2C, IER2, MAPK1, BCL2L10, NOS1, ENO2, STRN4, TRAF3, CBX7, DHX40, KCNH3, TEX29, MTMR4, POLRMT, CYP46A1, MAPK8IP2, LTBP4, GTPBP3, MYZAP, KDM8, SLC30A4, NBR1, CYP24A1
Column: elife-70779-fig8-data2.xlsx-Raw_enrichment_results-Unnamed_412
Caption: of the adjusted p-value of each term. See also Figure 8—source data 1 and **Figure 8—source data 2**  Enrichment results of the genes in the consensus module (colored ‘turquoise’)

Genes (325): STMN3, FMNL1, C19orf12, NEURL1, PKNOX2, ZNF592, SCN3B, APBB1, CDC123, SMG8, EIF2S1, RCVRN, POLD3, NUMBL, RAD21, HSPA14, SIK2, TJP3, SYT7, PDGFD, RTL8B, KLHL42, ZCCHC3, PAK1, GPI, MAN1B1, KCTD1, AKAP1, GRIN2D, NLGN2, PRRT2, KCNA4, FGF22, SPRYD4, WDR76, GDAP1L1, UTP4, BTBD6, MICU1, KBTBD7, PUS7L, MPP3, KCNAB3, SEC23A, BCR, MMP17, DACT1, FTO, ZNF584, FBXO22, ESYT1, USP31, CTR9, SAMD10, PABIR2, STIM1, PEAK1, APLP2, SEC14L4, CDK5R1, UPF3B, ASB7, RBFOX2, FRMD3, UBE2Z, ZFTA, CHM, CHORDC1, CLTC, HOMER3, TRAP1, ENOX1, ZNF628, ZNF215, PEG3, IER2, PSMD12, IRS2, TSPAN18, CANT1, GABRB3, PPP2R1A, ELAC2, SULT1A1, MASTL, CORO1C, EFL1, GRAMD1B, MLX, SLC7A1, ST8SIA2, KIAA0753, FBXO33, SCML2, CACNA1G, SLC38A8, HCN2, FAM219B, CYP24A1, TMOD2, IFT38, CRB3, ARHGDIG, GALC, JMJD6, GDI1, MGAT3, CILP, FRMPD4, PFAS, TMEM63C, PRMT8, TXNDC16, RILP, MBOAT7, BAIAP2, CASKIN1, ST8SIA3, TRAPPC6B, GOT2, PIGT, ZNF208, FDX2, FXYD6, TTLL12, CBFA2T3, PPP2R5B, RPS6KA5, FKRP, PTPN5, COPS2, USP51, WNT10B, BMP2, ZNF567, CDH8, ESCO1, BCAS4, RCCD1, DUSP3, SNURF, NAPA, SACK1D, CFAP410, NPTXR, CYSRT1, MAGEE2, MED26, YWHAB, TMEM229B, GPN3, CD99L2, POLR3B, ARNT2, BMP4, ALDH1A2, SOX1, MAP6, XYLT2, ZP1, UBL4A, VPS18, COPB1, PNCK, LIG4, ARG2, MRPS16, SHD, GRIN2B, ISLR2, PRPF40B, FLOT2, FBXW9, ARMCX1, MYCBP2, GID4, PRDM4, TMEM245, GSG1L, DBF4B, SMARCA1, ADRA1D, NACC1, PRKCB, GNB5, CNIH2, GABPB1, SERINC3, AKAIN1, OSTF1, SLC35D4, KAZALD1, LRRC20, EIF4ENIF1, SHANK3, ZC3H12B, NAALAD2, RPS6KA4, GAD2, PNMA6A, SLC33A2, CCDC91, CACNA1A, CHRNA7, CBLN4, SFXN2, MBD2, SMARCD1, TMLHE, SCARF2, ZNF512B, PVALB, MPP1, RRP1B, KCTD14, TCERG1L, BBS4, ALG1, AMN, TENM4, NIN, SULT4A1, VSTM5, MAP1S, CYP1A1, RAB37, P3H3, KCNB1, DEAF1, GIT1, GLTPD2, IGHMBP2, HAPLN4, ADARB1, TMEM132C, RAB35, BEGAIN, XRCC1, IDH3A, UBE2L3, TMEM179, STRBP, NHS, GAS6, CIPC, ENTPD6, ZNF267, SYNDIG1, NEDD4L, PRMT5, KSR2, TP53BP1, RAD23A, KRT86, TUBG2, MGRN1, TVP23B, ZNF714, EXOSC6, TANGO2, TTC9, CKAP5, TFAM, PSMC4, FAM120A, TIMM29, RAPGEFL1, SGSH, SIM2, AARS1, NUDT4, OCRL, ZNF582, ZC3H7A, RBP5, DGCR6, MED9, ZNF280B, WFDC2, PTGIS, C1QL3, ZNF317, UBE2L5, PLPPR3, VAC14, CELF1, DENND6B, TSPAN7, GRB2, ZMYND19, ABCG4, RBM18, NPM3, ZG16B, CWF19L1, TUNAR, CPEB1, CDH24, MED31, FGF8, ELOVL3, STAC2, MINDY3, FRY, UNC13A, VRK1, MNT, ACVR1B, RASL10B, CLIP3, SLC25A14, CBX8, SLIT1, BICDL1, SPINT2, DEPDC5, VWCE, FAM90A1, PCNT, EDC4, SLC27A4, SHC2, COL27A1, DNASE1L1, EEF1A2
Column: elife-70779-fig8-data2.xlsx-Raw_enrichment_results-Unnamed_413
Caption: of the adjusted p-value of each term. See also Figure 8—source data 1 and **Figure 8—source data 2**  Enrichment results of the genes in the consensus module (colored ‘turquoise’)

Genes (326): IRGQ, GRIN1, UBQLN1, FAM174B, KL, VSTM2B, TMEM229B, EVPL, GABRA5, MIEF1, GDI1, GABRB3, PRPF19, CDH2, SPINDOC, ENTPD6, EGLN2, TUBB4A, CALCA, PALM, CA10, H4C16, CAMK1D, B4GALNT1, FAIM2, PDXK, PTPRT, KCNIP2, ZSWIM4, LENG9, ZNF829, PPM1E, MTRF1, SCML2, STMN3, MPPED2, GDPD1, PTGIS, PARP11, TM2D3, MAP2K1, MPPED1, NRGN, SLC27A2, SACK1G, FBXL20, COX10, ADAM11, NRSN2, SCN4B, HES7, CHORDC1, ZNF382, AS3MT, CYTH2, RANGRF, CORO6, METTL22, CDCA5, RHEBL1, ANKRD26, RPP25, MAP3K10, ATP2B3, TUBB4B, DNAJA4, UBQLN2, DMXL2, MAPK1, ARHGAP36, ATP6AP2, HCN2, FRRS1L, LRRC14, SUGP2, IER2, FBXO33, ZDHHC22, MBTPS1, RRM1, EIF4G2, RNF41, RIC8B, XPNPEP2, PPP2R2D, NPAS1, ARSG, SMARCA4, CPEB1, ACTN1, CACNG8, UBE3B, RPS6KA6, KRT81, RBFOX3, GALK2, GDPGP1, STN1, SMIM10L2A, SORD, KCNK15, FLYWCH1, CPNE7, ASMTL, CD276, MYADML2, ZNF169, IL34, DPCD, GABRQ, RFK, CES5A, ANKRD42, ZFY, MFSD11, AQP11, AP3B2, LBHD2, ADAMTS8, SPOCK2, DIAPH2, CEMIP, TMEM266, ATCAY, PRPS2, NGB, DAAM1, B4GAT1, RSPH14, CDKN3, CDIPT, ZNF132, AZU1, INSL3, ZNF559-ZNF177, COX11, CCNE1, PYGB, PRNP, GLS2, PTER, ZNF493, RAB35, POLR2A, YWHAH, RMC1, XRRA1, EIF2S3, AHNAK2, MAPK6, RC3H2, RAB18, TMEM117, ARHGEF7, IL17RA, TP53I11, MPP3, DENND1A, LETMD1, SUMO3, C1QTNF4, IRS2, CA4, USP2, RAB22A, PPP3CB, HACD1, MAST1, FXYD7, GRP, BEAN1, RSL1D1, WDR76, SYNGR1, VPS35, GLT1D1, TTC8, MRPL42, KCTD17, AARD, PISD, HSPH1, PNPLA5, GRIA4, RETREG3, MINK1, GPR137C, CAMKK1, RDH11, CORO1C, ACR, CHRNA3, FRAT1, BCL11B, DNAJC5, SERP2, MAP3K9, NPM3, RAE1, SEC14L6, THRSP, NRXN2, GAS7, DCUN1D2, PLCB1, OPRL1, ZNF304, CMTM1, G6PD, TPCN2, UNC119B, EPB41L3, RYR1, PPP1R3E, ZNF74, HLCS, MLST8, EPN1, RAI1, UBXN6, PARP2, LRFN5, CYP1A1, SEPTIN5, CHAC1, TMEM143, ARMCX3, PGAP6, FDXACB1, MPP2, CRHR1, ST8SIA3, CTSA, C14orf132, C17orf100, CNTNAP1, ADSL, TMTC1, PANX1, CACNA1A, ZFP28, HYLS1, DGAT2, CACNA1B, RNF113A, NIP7, WSB2, ASIC2, PHYHIPL, CRIP2, GNB3, DLK1, FEN1, RTN4RL1, FADS6, GPR68, NMT2, GBF1, ULK1, TRIM3, LMAN1L, PRKCB, SLC12A6, CBX4, RTL8C, MYO15A, SCN3B, TAMALIN, CILP2, ESRP2, PKIG, PDE4A, HIF1AN, NLRC3, NACC1, FAM216A, VSTM5, EIF3C, SPRY3, WIPF2, PHOSPHO1, MAP1S, STK26, DGCR2, M6PR, ACOT8, GGNBP2, AARS1, CALB2, RIC3, POLRMT, RBFOX1, PCBP3, DKC1, NALF2, LRRC10B, OCEL1, SGSH, MCU, SCEL, ABHD12B, KLHL22, DNAAF2, SLC7A8, PDZD4, CSTPP1, ATP6V1G1, GIT1, PTHLH, ST8SIA2, TRIM69, CACNG3, RORA, ZDHHC13, MYO5A, VPREB3, LOC122526780, SLC26A11, KCNG1, TOMM34, FOXRED2, EPS8L2, ADCY9, CLSTN3, GLE1, B4GALT5
Column: elife-70779-fig8-data2.xlsx-Raw_enrichment_results-Unnamed_414
Caption: of the adjusted p-value of each term. See also Figure 8—source data 1 and **Figure 8—source data 2**  Enrichment results of the genes in the consensus module (colored ‘turquoise’)

Genes (321): BCL2L10, ABTB3, GABPB1, RBM11, KCNN4, MED16, PPP1R3E, C19orf12, MED31, CAMK2G, ANO1, DDX25, AGAP2, KCTD2, SLX9, TOM1L1, RNF208, PTGES3L, KCNN1, PNPLA3, PBX4, POLRMT, NTN4, TDP1, MRM1, RPTOR, PUS1, VAMP2, TOM1L2, ST3GAL2, TRIB3, CBX8, CORO7, THY1, HNRNPL, NIPA2, PTGES3, NANP, RGS6, MGAT3, CCDC3, RACGAP1, GATD3, CDKN2D, SLC6A4, WNT11, TRMT61A, KRT8, PEAK1, SORD, PIGT, HLF, PPTC7, RAD23A, ANKRD29, WAC, XKR7, CCND2, ATP2A3, HYLS1, SPATA2L, PDZD4, MGAT5B, ORC6, TSHZ3, SCARF2, L3MBTL1, SLC23A2, TMED8, ZSWIM3, INCENP, MPP1, ZNF208, LPCAT4, ARHGDIG, PCDH19, SLK, NDEL1, GNPNAT1, EFTUD2, AP3B2, C1GALT1C1, PSD, PVALB, HSP90AA1, CHGA, GNB1L, SEPTIN5, LRFN5, ARFIP2, CASK, ZNF569, LMAN1L, ASGR1, TMPRSS6, MASTL, ARMCX2, BOLA2, CABIN1, ERCC6L2, TNFRSF11A, SPATC1L, SPPL3, RIMS4, SMIM10L2B, TLK2, C1QL3, NOTUM, TUBA1B, ADAD2, DNAJC5, OBI1, UBL4A, L1CAM, PLA2G15, NSMF, B9D1, INSC, OPCML, UPK1A, LAMP5, NELL1, SYNGR4, ZIK1, TRAPPC2, RAB3D, SACK1G, GABRG3, HOMER2, TRIM37, MAP2K4, ZNF324B, TMTC1, RFPL2, GTPBP3, USP35, NLRP2, NXPH3, SUCLA2, NMRK2, CYP46A1, TAOK3, LRRC28, LYSMD2, GABARAPL1, THRSP, CHP1, SEZ6L2, SLC26A11, GAS6, TMEM132D, FANCM, SCAMP5, CNNM2, C17orf107, B3GLCT, RMI1, AP1G2, PHLPP2, RAB22A, NEDD4L, ZKSCAN2, PLCXD1, RNF152, DEPDC5, SMIM17, DYRK1A, TLNRD1, SENP3, STK26, RABGAP1, PGP, DUOX2, TXNDC16, FRAT2, PEX26, KREMEN2, NEUROD2, COG1, KCNK15, FGF8, SPATA2, G6PC3, CDKL5, TNFSF9, VAC14, B4GALT6, USP5, RTN4RL2, GALNT18, TIPE1, ARHGAP28, DLG2, PALM3, PANX1, SAMD10, GALNT16, GIT2, ARMH3, RAB11FIP3, FAM171A1, EPB41L4B, VAPB, CDC6, TTC9B, NR4A1, DENND5B, NEU3, GSKIP, MSANTD4, RCN1, HDAC5, TMED6, SVOP, GPC3, RASGRP2, AHSA1, SYT7, VSTM5, EXT1, SCN2B, B9D2, IER2, TMEM132E, SLC35E4, GSPT1, MBOAT7, FAM174B, SLC29A2, INSYN1, TEX29, ARPP19, PNMA3, BCAS4, ASMT, DKC1, ECD, PPM1F, FHIP1B, JAG2, CACNB2, TPM1, MCU, ARHGEF7, SEMA4G, CORO6, MPP2, CPLX3, PRDM11, ZNF286A, CBARP, CMTM4, CA7, SLC38A1, MYZAP, GABRA5, CSRNP2, RNF157, VWA8, ZMYM3, NBEA, GCNT1, GNAO1, HSDL1, CRABP1, CD6, JKAMP, GPR83, GNAZ, RERG, RASGRF1, ANKRD52, UNC45A, METTL22, SIRT4, ARMC6, FOXD4, RTL6, BBC3, DRD2, TBC1D16, LMTK3, MRTFA, NRGN, SPIN3, PIN1, KCNIP2, FGF22, ARG2, FOXJ2, SLC12A5, ACTN1, LRRC37A, VPS51, TRAP1, ZSWIM4, MADD, MRLN, TMEM268, TMEM186, SGSM2, ZNF582, SLC25A17, LMO1, LHX2, CACNA1A, GATD1, TUBG1, AFF2, VCPKMT, DHX40, MARK2, TUBB8, C15orf61, SLC35F4, P2RX6, ZNF570, SPTAN1, ATP9A, ATP6AP2, PWWP2B
Column: elife-70779-fig8-data2.xlsx-Raw_enrichment_results-Unnamed_415
Caption: of the adjusted p-value of each term. See also Figure 8—source data 1 and **Figure 8—source data 2**  Enrichment results of the genes in the consensus module (colored ‘turquoise’)

Genes (325): TINCR, FBXO27, UTY, NUDT15, TMEM191C, SLC39A9, METTL1, ZNF839, AP1G2, SHROOM2, AP3M1, IL34, UNC13A, HPRT1, RUNDC1, TMEM25, SNAP25, PLD3, ZNF821, ECD, HROB, MAP4K2, POLR2E, TANC2, MCOLN1, ZNF830, YWHAH, KIF3B, DAGLA, ADAD2, TCEA2, STRBP, CDS2, CPLX3, CYSRT1, ZNF335, DGKH, ZNF367, AFG2B, EDN3, JKAMP, VRK1, SYN3, PPEF1, ADCY9, RRP12, ADNP, ULK3, PGAP6, RNF112, HPS6, BCR, SLC22A17, ZMYND11, WFDC2, KRT17, DLG4, ZFYVE1, SAMD15, ZNF223, RIMBP2, YPEL4, MAB21L1, TERF2, USP10, NPAS4, KRT86, NUP93, PROSER3, ZNF14, ZNF587B, GNAS, INPP5A, YJEFN3, EEF2, NUDT14, VAPB, MAP2K5, PI4KA, AMDHD1, CFAP410, CCDC6, PARVB, MEIS3, TENM4, PMM2, MSL1, SKIDA1, ALG8, ALKBH1, ASIC1, NPIPB12, CABYR, RTN1, GPR137C, SHFL, GRP, ADARB1, AKAP10, ATP1A3, ANKRD27, VPS26B, KRABD4, NPM3, TIMM8A, CSNK2A3, SMARCA2, CCNE1, SLITRK5, RNPS1, CDKL1, PRIM1, C17orf100, MRPS16, MINDY3, ENTREP2, RTL8B, CACNA1I, TUBA8, RSPH14, GVQW3, TMEM266, KRT18, RAB18, GALNT16, EPS8L1, CACNA1A, GCAT, PRUNE2, OPTN, LYSMD4, SSTR3, FGF22, MYH10, TIGAR, HLF, SCAI, CEND1, NSF, XKR7, GNB5, XIAP, ZCCHC2, GRIK4, HSFX1, PLPPR2, PRKACA, SPHK2, GALNT9, HOMER2, CABP1, CAMKK2, ZNF667, PRDM4, CELF1, ARHGAP44, RPTOR, TP53RK, HACD1, PEG3, DMXL2, UBR7, FAM90A1, SUDS3, NETO2, SLC30A4, FRY, BCAS4, LENG9, SRXN1, TIMM10B, ZNF512B, USP47, FXR2, GDAP1L1, TANGO2, POU6F1, BEX5, RAC3, ZNF324, SULT1A4, CBX4, SLC7A6, ANO5, FANCA, L3MBTL2, CA7, NF1, G6PD, ZNHIT2, JPT1, PTPRO, SMIM10L2A, BMP4, HS3ST4, SGSH, VWCE, EFNA2, STOML1, CDH2, PNPLA7, SESN3, GRIN2D, SIPA1L3, CARM1, KLHL35, GPN3, MAST3, KBTBD3, GJD2, PRR4, PRPSAP1, FBXL15, EML1, OSBP2, CHAMP1, PKNOX2, SHISA9, NACC1, CHRNA3, BAIAP2, HDAC5, RCCD1, KL, TOMM34, TNFRSF11A, ALDH1A2, PALM3, CUX2, AMIGO2, GAREM1, GSTO2, MDGA2, CALB2, PANX1, TCP11L1, SAMD12, ACBD4, AGTPBP1, SHF, DUSP14, PCNT, INA, SLC35C1, GABRG3, RAE1, MNT, PRPH, ANKRD34C, PFAS, STARD5, PTPRM, CCKBR, CAPRIN2, ASB12, PGS1, ASTN2, ASMT, PTRH2, USP7, RAB40C, SOX1, DNASE1L1, CSNK1G1, NRIP1, CDON, INTS5, CDIP1, FADS6, ACTN1, CS, TTC19, RCVRN, ADORA2A, CCNY, TRIM66, JPH4, ZNF91, BICD1, SLC9A5, NCR3LG1, MAPK6, ARMH3, MPP1, BTBD1, FAM117A, B3GALT5, LINGO1, CSTF2, PLPPR3, PSMC1, YPEL2, UBE2G1, MYZAP, NOG, RTL10, USP25, RTF1, ZW10, CLTC, ZER1, SYTL2, TUBGCP5, PTPN3, PDZD7, UBE3B, SHANK2, SLC25A17, RCOR2, GID4, R3HDM4, ZFP3, TMLHE, NUP50, CERS3, TUBG2, YWHAB, PNMA6A, BAG5, ENO2, KCTD13, LSM12, RTL5, AP1S2, PKMYT1
Column: elife-70779-fig8-data2.xlsx-Raw_enrichment_results-Unnamed_416
Caption: of the adjusted p-value of each term. See also Figure 8—source data 1 and **Figure 8—source data 2**  Enrichment results of the genes in the consensus module (colored ‘turquoise’)

Genes (322): DCUN1D2, DRG1, TRAF3, ISM1, MEX3B, TOMM34, RNF152, ARMH3, EXOSC1, AHSA1, CAMSAP3, FSCN2, PLEKHD1, RHBDL3, ADGRL1, SRRM4, LTBP4, KBTBD4, B4GALT6, DCAF12L2, SKOR1, TMEM106C, ITGA3, SULF2, YBX2, CHGB, RAI1, SLC4A8, APBB1, ZNF682, MAP1S, AKAP11, DNMT3B, RPUSD4, SC5D, NUP88, TRIM32, SIPA1L3, AFG2B, KCNJ11, POLE, SPIRE2, TUBB4B, USP47, DENND5B, PDHA1, ZNF248, DPF1, TRPM2, CILP2, FMNL1, GSG1L, WAC, TOM1, ATP6AP1, KL, KRTAP5-7, SPNS2, NBEA, PRKACA, CCDC177, BTBD1, DNAAF2, SPC24, ARCN1, PALM3, CAPN1, CDH7, PPP1R13B, ULK3, SOHLH2, KDM2B, ZC4H2, ATP2A2, IDH3A, CAPN5, ARSL, ASB7, TIMM50, CA4, PRMT7, PCBP3, ASGR1, SLC30A4, SLC25A22, ACOT8, TMED3, NLE1, ZNF503, ST13, SMIM10L2A, ARVCF, ASXL3, TMOD2, WFDC2, ZSCAN1, DZIP1, MMD, USP35, ATP23, CARMIL3, KIAA0513, KDM8, DRG2, BTBD6, DHRS2, ITPKA, MGRN1, ELK3, HROB, VAPA, MSL3, ZSCAN2, MAZ, SAMD10, TEF, LYSMD2, DDX3Y, VAT1, EDN3, CDIN1, FERRY3, ATP6V0D1, LRRC37B, PPRC1, KCTD2, GRIK5, DNAJC9, PTRH2, MED16, TTC7B, GLA, IKBKG, ASB16, ZBTB7A, CLDN6, RAB22A, SLC9A5, LONP2, SPATS2, EPOP, THYN1, ATL1, ABCA3, SLC25A17, SLC9A6, ULK1, USP22, CIAPIN1, RHBDL1, MIP, RBBP7, GNB5, DIP2C, SORCS3, WSCD2, FLRT1, PELI3, RDH13, RAB39B, UBE2O, RCVRN, FASN, CNTNAP1, SIX4, RAPGEFL1, BCL11B, TUBGCP2, ZNF235, C10orf95, PEAK1, SMARCD1, USP10, SCARF2, FANCF, WNT3, YPEL1, ZBTB45, KISS1R, CTXN2, SEZ6L, BCR, ZMYND19, FAM219B, MRTFB, HAPSTR1, PWWP3A, PIK3R2, ISLR2, SCRT2, EFNB3, DKK3, TDRD12, IL17RA, DBP, KRT81, PALM, ARMCX2, VLDLR, LBHD1, ELAVL3, OPRL1, DGAT2, SFXN3, HSPA14, SLC26A11, ICAM5, RTL6, KIRREL2, PDCD7, SAFB, SS18L1, MOSPD1, CLP1, TP53RK, SNAP29, DAPK1, ZNF675, ANKRD54, HABP4, NRIP3, COX10, FITM2, BRSK1, PDCD11, PLK5, ECPAS, AASDHPPT, SDR9C7, CNTN5, STAM, GLG1, ADNP, PARP2, KIAA1549L, DHX40, PTER, RASGRF1, GNPNAT1, TM9SF4, LMTK3, AKAP1, UNC79, IER2, CORO7, SPRYD3, GDI1, TMEM191B, GOLGA8H, NRXN3, VPS33B, ARPP19, MAL2, GTSE1, PRDM15, RORA, HPS6, ZNF749, PNMA6F, M6PR, ZNF365, GAS7, LRRC10B, FNDC3A, DENND1A, PATE2, GALNT16, MYH10, SGSH, CYB561, USP25, CITED1, SLC8A2, DEGS2, VPREB3, KCTD1, GGA3, ANKRD42, ELFN2, HECTD4, PVALEF, CD163L1, BEX1, PPP3CB, CDKN3, PABIR2, ZNF48, ENTREP2, KCNG1, FAM216A, TBC1D13, BORCS5, RIOX1, GPR83, ALDH1A2, COMMD3, DNM1L, UNC119B, NCAM2, HAP1, VPS13A, HSPA5, CERS3, PPP2R5B, NAALAD2, PLEKHA5, PIGQ, MAGEL2, FEN1, PRRG3, SLC47A1, CDK16, G6PC3, EXOSC6, ENDOV, ZFP28, RAP1GAP2, CADM1, CRY2, ZNF215, TSHZ3, VAC14
Column: elife-70779-fig8-data2.xlsx-Raw_enrichment_results-Unnamed_417
Caption: of the adjusted p-value of each term. See also Figure 8—source data 1 and **Figure 8—source data 2**  Enrichment results of the genes in the consensus module (colored ‘turquoise’)

Paper: PMC9005191 (part 45 of 167)
